Source: Rummagene, which extracts columns of genes from supplementary tables. Genes are given as human symbols even where the study used another organism, and not in the table's order.

Genes (10): CSF1, CSF2, GAPDH, PDGFA, PDGFB, TGFB1, TGFB2, TGFB3, VEGFA, VEGFB
Column: pone.0310001.s001.docx-0-Gene_name

Paper: PMC11379293
